Paper: PMC13778060
Gene lists read by software from the paper's tables and supplementary files (Rummagene). Names were converted to human gene symbols, whatever the organism studied; row order is not kept.

Column: Table4.xlsx-Concordant_Up-Genes
Genes (396): ABRACL, ACADVL, ACAT1, ACSF2, ACSL5, ACSS1, ADAM9, ADD1, ADD2, ADD3, ADGRE5, AGFG2, AGPAT5, AHNAK, AIG1, AKR1C2, AKR1C3, ALCAM, ALDH1A1, ALDH2, ALDH7A1, ANKRD10, ANKRD27, ANPEP, ANXA1, APBB1IP, APOBR, APOE, APOL1, ARHGAP15, ARHGEF2, ARHGEF6, ARID1A, ARMC6, ASAH1, ASF1B, ATF6B, ATM, ATP2A3, ATP5IF1, BACH1, BAG2, BASP1, BCAT1, BRD4, C11orf68, C16orf54, C6orf120, CA8, CALB1, CALR, CAPG, CASP1, CASP4, CAST, CC2D1A, CD33, CD37, CD40, CD44, CD74, CD80, CD82, CD84, CDC42BPA, CECR2, CELF2, CEP85, CHST14, CLIC4, CNN2, CNOT12, COLGALT1, CORO1A, COTL1, CPQ, CPVL, CRABP1, CRTC1, CST7, CTSC, CTSS, DCPS, DDAH2, DDX60, DECR1, DEF6, DHPS, DHRS11, DHRS3, DMTN, DNAJC12, DNM2, DOCK11, DOCK2, DOCK8, DOK2, DOK3, EDARADD, EHD2, ELMO1, EMB, ENG, EPB41L2, EPS15, EPS15L1, ERAP1, ERAP2, ERI1, ERICH1, ERMP1, EVI2B, EYA3, FABP5, FADS2, FAM114A2, FAM162B, FAM89A, FBXL12, FCGR2A, FCGR2B, FCHO1, FER, FERMT3, FGD3, FKBP5, FKBP8, FMNL1, FUCA1, GALC, GBP4, GBP5, GCDH, GCHFR, GCLC, GDPD1, GLRX, GLUL, GM2A, GMIP, GMPR, GOLGA8R, GPC4, GPX7, GRAP2, GSDMD, GSDME, GSTM2, GTSF1, H6PD, HAS1, HBA2, HBG1, HBG2, HBS1L, HBZ, HCLS1, HEMGN, HEPH, HMBOX1, HMBS, HMGN2, HPGD, HPGDS, HSH2D, HTATIP2, HTT, ICAM1, ICAM2, IFI16, IGF2BP1, IGFBP4, IKZF3, IL18, IRF2BP2, ISYNA1, ITGA4, ITGA5, ITGAL, ITGAM, ITGB2, ITGB7, JUNB, JUP, KCNAB2, KCNN4, KEAP1, KYNU, LBH, LCP1, LGALS1, LGALS3, LGALS9, LIMA1, LMBRD1, LMCD1, LPCAT2, LPXN, LTC4S, LUZP1, LXN, LYPLA2, MAGI1, MAN1A1, MAN2A1, MAP1S, MAP2K3, MAP7, MAU2, MCTP2, MED30, MEX3B, MGST1, MITF, MLC1, MRC2, MSN, MTFR1L, MUS81, MVP, MYADM, MYH10, MYL4, MYO18A, MYO1G, N4BP2L1, NACC1, NADSYN1, NBN, NCF4, NCKAP1L, NDRG1, NECTIN2, NEDD4L, NEO1, NIBAN2, NLRP2, NMNAT1, NPEPL1, NR2F2, NXN, OAS3, OPTN, ORMDL3, OSBPL3, PAK1, PAPSS2, PCM1, PDCD4, PDK3, PDLIM1, PDLIM7, PDP1, PECAM1, PGLS, PHACTR4, PIK3CB, PIN1, PKN1, PLCB2, PLCG2, PLEK, PLEKHA2, PLEKHF2, PLXND1, POGLUT3, PPOX, PPP1R14A, PRF1, PRG2, PRKCD, PRR9, PRSS21, PSMB10, PTGS1, PTK2B, PTK7, PTPN6, PTPRE, PYCARD, PYGL, RAB11FIP1, RAB27A, RAB34, RAB3IL1, RAB44, RAB6B, RANBP9, RASAL3, RASGRP2, RAVER1, RBBP7, RENBP, REPIN1, RGS14, RHAG, RILPL2, RIPK2, RNF5, RNH1, RTN1, RXRA, S100A16, S100A4, S100A6, S100P, SAMD1, SCPEP1, SCRN1, SDSL, SEC24D, SELENBP1, SEMA4D, SEMA7A, SEPTIN8, SH3BGRL, SH3BGRL3, SIGLEC6, SIRT5, SKIC3, SLC12A6, SLC16A3, SLC18B1, SLC35F2, SLC38A2, SLC39A11, SMAP2, SNX16, SNX9, SPC24, SQOR, SRD5A3, SRSF4, SSBP4, SSH3, ST3GAL2, ST3GAL4, STAP1, STAR, STIM1, STK10, STMN1, STX12, STXBP5, SUGP1, SUGP2, SULT1A1, SYAP1, SYF2, SYK, SYNJ2, TBC1D10C, TBC1D12, TBXAS1, TEC, TECR, TES, TFR2, TFRC, TGM2, THEMIS2, TLN1, TMEM161A, TMEM242, TNS4, TOR4A, TP53, TPM1, TRANK1, TRIM25, TSC22D4, TSPAN14, TYROBP, UBA7, UBAP1, UBASH3A, UBASH3B, UBE2L6, UBL5, UPF1, USP48, UTRN, VASP, VAV1, VPS37A, VTN, VWA5A, WAS, WDR1, XPR1, ZBTB44, ZBTB7B, ZFP36L2, ZMIZ1, ZNF414, ZYX

Column: Table4.xlsx-Concordant_Up-Geneid
Genes (394): ABRACL, ACADVL, ACAT1, ACSF2, ACSL5, ACSS1, ADAM9, ADD1, ADD2, ADD3, ADGRE5, AGFG2, AGPAT5, AHNAK, AIG1, AKR1C2, AKR1C3, ALCAM, ALDH1A1, ALDH2, ALDH7A1, ANKRD10, ANKRD27, ANPEP, ANXA1, APBB1IP, APOBR, APOE, APOL1, ARHGAP15, ARHGEF2, ARHGEF6, ARID1A, ARMC6, ASAH1, ASF1B, ATF6B, ATM, ATP2A3, ATP5IF1, BACH1, BAG2, BASP1, BCAT1, BRD4, C11orf68, C16orf54, C6orf120, CA8, CALB1, CALR, CAPG, CASP1, CASP4, CC2D1A, CD33, CD37, CD40, CD44, CD74, CD80, CD82, CD84, CDC42BPA, CECR2, CELF2, CEP85, CHST14, CLIC4, CNN2, CNOT12, COLGALT1, CORO1A, COTL1, CPQ, CPVL, CRABP1, CRTC1, CST7, CTSC, CTSS, DCPS, DDAH2, DDX60, DECR1, DEF6, DHPS, DHRS11, DHRS3, DMTN, DNAJC12, DNM2, DOCK11, DOCK2, DOCK8, DOK2, DOK3, EDARADD, EHD2, ELMO1, EMB, ENG, EPB41L2, EPS15, EPS15L1, ERAP1, ERAP2, ERI1, ERICH1, ERMP1, EVI2B, EYA3, FABP5, FADS2, FAM114A2, FAM162B, FAM89A, FBXL12, FCGR2A, FCGR2B, FCHO1, FER, FERMT3, FGD3, FKBP5, FKBP8, FMNL1, FUCA1, GALC, GBP4, GBP5, GCDH, GCHFR, GCLC, GDPD1, GLRX, GLUL, GM2A, GMIP, GMPR, GOLGA8R, GPC4, GPX7, GRAP2, GSDMD, GSDME, GSTM2, GTSF1, H6PD, HAS1, HBA2, HBG1, HBG2, HBS1L, HBZ, HCLS1, HEMGN, HEPH, HMBOX1, HMBS, HMGN2, HPGD, HPGDS, HSH2D, HTATIP2, HTT, ICAM1, ICAM2, IFI16, IGF2BP1, IGFBP4, IKZF3, IL18, IRF2BP2, ISYNA1, ITGA4, ITGA5, ITGAL, ITGAM, ITGB2, ITGB7, JUNB, JUP, KCNAB2, KCNN4, KEAP1, KYNU, LBH, LCP1, LGALS1, LGALS3, LGALS9, LIMA1, LMBRD1, LMCD1, LPCAT2, LPXN, LTC4S, LUZP1, LXN, LYPLA2, MAGI1, MAN1A1, MAN2A1, MAP1S, MAP2K3, MAP7, MAU2, MCTP2, MED30, MEX3B, MGST1, MITF, MLC1, MRC2, MSN, MTFR1L, MUS81, MVP, MYADM, MYH10, MYL4, MYO18A, MYO1G, N4BP2L1, NACC1, NADSYN1, NBN, NCF4, NCKAP1L, NDRG1, NECTIN2, NEDD4L, NEO1, NIBAN2, NLRP2, NMNAT1, NR2F2, NXN, OAS3, OPTN, ORMDL3, OSBPL3, PAK1, PAPSS2, PCM1, PDCD4, PDK3, PDLIM1, PDLIM7, PDP1, PECAM1, PGLS, PHACTR4, PIK3CB, PIN1, PKN1, PLCB2, PLCG2, PLEK, PLEKHA2, PLEKHF2, PLXND1, POGLUT3, PPOX, PPP1R14A, PRF1, PRG2, PRKCD, PRR9, PRSS21, PSMB10, PTGS1, PTK2B, PTK7, PTPN6, PTPRE, PYCARD, PYGL, RAB11FIP1, RAB27A, RAB34, RAB3IL1, RAB44, RAB6B, RANBP9, RASAL3, RASGRP2, RAVER1, RBBP7, RENBP, REPIN1, RGS14, RHAG, RILPL2, RIPK2, RNF5, RNH1, RTN1, RXRA, S100A16, S100A4, S100A6, S100P, SAMD1, SCPEP1, SCRN1, SDSL, SEC24D, SELENBP1, SEMA4D, SEMA7A, SEPTIN8, SH3BGRL, SH3BGRL3, SIGLEC6, SIRT5, SKIC3, SLC12A6, SLC16A3, SLC18B1, SLC35F2, SLC38A2, SLC39A11, SMAP2, SNX16, SNX9, SPC24, SQOR, SRD5A3, SRSF4, SSBP4, SSH3, ST3GAL2, ST3GAL4, STAP1, STAR, STIM1, STK10, STMN1, STX12, STXBP5, SUGP1, SUGP2, SULT1A1, SYAP1, SYF2, SYK, SYNJ2, TBC1D10C, TBC1D12, TBXAS1, TEC, TECR, TES, TFR2, TFRC, TGM2, THEMIS2, TLN1, TMEM161A, TMEM242, TNS4, TOR4A, TP53, TPM1, TRANK1, TRIM25, TSC22D4, TSPAN14, TYROBP, UBA7, UBAP1, UBASH3A, UBASH3B, UBE2L6, UBL5, UPF1, USP48, UTRN, VASP, VAV1, VPS37A, VTN, VWA5A, WAS, WDR1, XPR1, ZBTB44, ZBTB7B, ZFP36L2, ZMIZ1, ZNF414, ZYX

Column: Table4.xlsx-Concordant_Down-Genes; Table4.xlsx-Concordant_Down-Geneid
Genes (315): ABL1, ABTB2, ACAA2, ACTN4, ACYP1, ADPRS, AFDN, AGTRAP, AKAP12, AKR1B1, ALDH3A2, ANKS1B, ANTKMT, AP1S1, APIP, ARHGAP45, ARHGAP6, ATAD2, ATG101, AXL, B4GAT1, BAIAP2, BCAR1, BOLA3, BPGM, BSDC1, C1orf122, CACTIN, CAVIN2, CCDC85C, CD276, CDC34, CEBPB, CETN2, CFL2, CHCHD5, CHLSN, CKAP2L, CKB, CLEC11A, CLSPN, CMPK2, CNDP2, COMMD3, COMMD3-BMI1, COPRS, COX7A2L, CPS1, CRELD2, CRPPA, CRYM, CTTNBP2, CTU2, CUX2, DACH1, DAPK1, DDAH1, DDB2, DDX3Y, DHCR24, DHX57, DIAPH2, DLST, DPYSL2, DTYMK, ECHDC3, EML4, ENAH, ENO2, EPHA4, EPHX2, EPS8, ERCC4, FAHD2A, FAM91A1, FARP1, FBXL18, FBXO3, FERMT2, FGF2, FKBP4, FKBP9, FN3K, FNBP1L, FOSL2, FOXK1, FOXO1, FSCN1, G6PD, GAA, GALM, GAMT, GCA, GDAP1, GDI1, GFI1B, GFM1, GNA11, GNG12, GNG2, GPD1L, GPD2, GPHN, GPRIN1, GPT2, GSTP1, GTF3C5, GTPBP10, H1-0, H1-3, HEBP1, HIP1R, HMGB3, HMOX2, HMX3, HPDL, HSPB1, IAH1, IDI1, IGF2BP2, IGFBP2, IL1B, IMP4, IMPDH1, IRF2BPL, ITGA9, ITGB4, ITM2B, KCNK6, KIAA1671, KIF21A, KIT, L3MBTL3, LRATD2, LRIF1, LRMDA, LRRC20, LSR, LTA4H, MACROH2A2, MARCKSL1, MIA2, MRPL32, MRPL35, MRPS15, MRPS5, MSMO1, MT1F, MTA3, MTFP1, MTIF2, MTSS1, MVK, MYO1D, MYO6, NAA30, NAAA, NAGPA, NAT10, NCDN, NDUFA6, NDUFB9, NFATC1, NGDN, NHERF2, NOL10, NSDHL, NSMCE2, NSUN5, NTAQ1, NTRK3, NUDT16, OGDHL, OPLAH, PACSIN3, PARP12, PAWR, PDZD8, PEF1, PEPD, PFKFB2, PFKM, PFN2, PGK1, PGM1, PGP, PGRMC1, PHC2, PIR, PLCG1, PLCL1, PLOD3, PLP2, PLS3, PLXNA1, PM20D2, PMM2, PNP, PNPLA4, PNPT1, POLR1G, POP7, POR, PPFIBP1, PPHLN1, PPP1R14C, PRAG1, PRKACB, PRKAR2B, PRKD1, PRORP, PRPS2, PRTFDC1, PRXL2A, PSMD10, PTMS, PTPRG, PXN, QNG1, RAB32, RAP1B, RBM3, RBMS1, RILPL1, RNF126, RPIA, RPP25, SACK1H, SBDS, SCARB1, SCART1, SCD, SCML2, SDF2L1, SEC14L2, SEC23IP, SERPINB6, SERPINB9, SGPP1, SLC20A1, SLC25A13, SLC25A20, SLC25A30, SLC25A5, SLC2A3, SLC30A1, SLC38A1, SLC46A1, SLC52A2, SLC6A19, SLC7A5, SMYD5, SNIP1, SNX18, SNX8, SORBS1, SOWAHC, SPR, SPRY4, SPTBN1, SQLE, SRM, STEEP1, STK39, STON2, STUB1, SYNE2, SYNJ2BP-COX16, TATDN1, TCEAL4, TCP11L1, TESC, TGIF2LX, TIMM9, TIMP3, TM7SF3, TMEM163, TMEM245, TMEM51, TNS3, TRAF4, TRAPPC2L, TRAPPC3, TRAPPC6B, TRIM47, TRMT61B, TRPV2, TSC22D1, TSLIG1, TSLIG3A, TSPYL5, TSR3, TUBB2A, TUBB2B, TUBB8, TUBGCP5, TXLNA, UCHL1, UNC119B, USP13, USP15, VAMP7, VIM, WDCP, WIPI1, WNK4, YARS1, YKT6, YRDC, ZC3H14, ZC3H8, ZCCHC17, ZHX1, ZNF362, ZNF595

Column: Table4.xlsx-PT_TPdown-Genes
Genes (542): AATF, ABCD1, ABCD3, ABT1, ACAD8, ACOT7, ACOT9, ACSL3, ACTA1, ACTB, ACTG1, ADIPOR1, ADK, AFF4, AFTPH, AKR7A2, ALDH16A1, ALDOA, ALG11, ALKBH1, ALKBH4, AMDHD2, ANAPC16, ANKH, ANKMY2, ANXA6, AP4S1, APOBEC3G, ARHGAP4, ARIH2, ARL8B, ARRB2, ASAP1, ASL, ATAD3B, ATG13, ATG9A, ATL2, ATP2B1, ATP6AP2, ATP6V0A1, ATPAF1, ATR, ATRN, ATRX, AVL9, BAZ1A, BAZ2A, BCAP31, BCL2L1, BCL7B, BCR, BCS1L, BIN2, BLVRA, BORCS5, BRAT1, BRD7, C12orf57, C17orf75, C1D, CACUL1, CALU, CAMK1D, CAMK2G, CAP1, CAPN15, CAPZA2, CARHSP1, CASP7, CAVIN1, CBX2, CBX4, CCDC51, CCDC59, CCDC9, CCNC, CCNL2, CCNT1, CCT5, CD59, CD63, CDC6, CDK13, CELF1, CEP41, CEP57, CEP63, CGREF1, CHMP1A, CHMP2A, CIRBP, CLCN6, CLCN7, CLIP2, CMIP, CNNM2, CNOT4, CNP, COG4, COMMD5, COMT, COX11, COX17, COX6C, COX7C, CPD, CPNE1, CREBBP, CRIPT, CSF1, CYB5B, CYP20A1, D2HGDH, DBNL, DCAF11, DCTN6, DDX10, DDX19A, DDX24, DDX56, DERL1, DGCR8, DHCR7, DHODH, DNAJC10, DNAJC6, DNLZ, DNTTIP1, DOCK7, DOK1, DPH1, DPY19L3, DTD1, DUS2, DUSP3, DYNC1LI1, E4F1, EARS2, EEF1D, EEF2, EEF2K, EEFSEC, EFR3A, ELP2, EML2, ERAL1, ERC1, ERLEC1, ERVK3-1, ESCO2, ESF1, ETHE1, ETNK1, FAM117A, FAR1, FASTKD1, FBXO22, FBXO45, FDPS, FHIT, FIGNL1, FLVCR1, FN3KRP, FRYL, G3BP2, GALNT1, GATA2, GBF1, GCC2, GCFC2, GFPT1, GFUS, GIGYF1, GK, GLS, GLTP, GMPPA, GNA13, GNB1L, GNE, GOT1, GPATCH11, GPATCH4, GPI, GRB10, GRIPAP1, GSTZ1, GTF3C1, GTPBP4, GTPBP6, GTSE1, GUK1, HAGH, HDGF, HDIP1, HEATR5B, HEATR6, HERC1, HIBCH, HJURP, HLA-A, HLA-B, HMGCR, HNRNPL, HS1BP3, HSD17B12, HSD17B7, HTATSF1, IARS2, IDE, IFITM2, IFT81, IGBP1, IKBIP, ILF2, INF2, INPP5B, INTS11, IRAK1, ITCH, JMJD6, JMY, JTB, KANSL3, KCMF1, KDM5B, KDM8, KIF23, KLC2, KLF16, KLHDC4, KLHL42, KNOP1, KNTC1, L2HGDH, L3HYPDH, LAMP2, LANCL2, LAPTM4B, LAPTM5, LARP4, LCLAT1, LDAH, LGALS3BP, LGALS8, LIPA, LRRC58, LSS, MADD, MALSU1, MAP4K4, MAP4K5, MAP7D3, MAPKAPK3, MAPRE3, MARK3, MARVELD1, MBP, MCL1, MCM10, MCRIP2, ME1, MEMO1, METAP2, METTL15, METTL21A, METTL2B, MFGE8, MFN1, MFSD1, MICAL3, MIDEAS, MKLN1, MKRN1, MLLT10, MLYCD, MMAB, MPHOSPH8, MPV17, MRM2, MRPL10, MRPL21, MRPL58, MRPS18C, MSRA, MSTO1, MTERF4, MTG2, MTHFD1, MTHFD2, MTHFS, MTSS2, MYG1, MYO19, NAA35, NAP1L1, NCBP2AS2, NCKAP1, NDE1, NDRG2, NDUFA10, NEMF, NFU1, NIF3L1, NIPA1, NIPSNAP2, NISCH, NKAP, NMT2, NOL4L, NOMO1, NOPCHAP1, NOTCH2, NPAT, NR2C2, NRDE2, NSMCE1, NSMCE4A, NSUN4, NT5C, NT5C3A, NT5DC2, NT5DC3, NTHL1, NUBPL, NUCB1, NUDCD3, NUP42, OGDH, OLA1, OSBPL2, OSBPL8, PAAF1, PAPOLG, PCBD2, PCBP2, PDCD2L, PEAK1, PEX11B, PEX13, PEX19, PFKFB3, PIGK, PIGT, PIGU, PINX1, PIP4K2C, PKIG, PLA2G4A, PLD6, PLK1, PLOD2, PMS2, POGK, POLE2, POLE4, POLR1A, POLR1E, POLR2M, POLRMT, POP5, PPIA, PPM1H, PPP1R12A, PPP1R12C, PPP1R21, PRKCSH, PRKD2, PRMT2IP, PRMT6, PRNP, PTER, PTGFRN, PTPN12, PTPN2, PXMP2, PYCR3, QSOX2, RAB21, RACGAP1, RAD1, RAD54L2, RALA, RANBP10, RAP1A, RBM10, RBM19, RBM28, RBM38, RCC1L, RCE1, RDH11, RDH14, RECQL4, RECQL5, REEP6, RETREG3, RHBDD2, RLIM, RNF113A, RNF115, RNF170, RNF181, RNF213, RNF25, RNPEP, RPE, RRP36, RTN4, SAC3D1, SACK1A, SARAF, SCRIB, SDF4, SEC22A, SELENOS, SETD3, SF3B2, SFSWAP, SGTA, SH2B3, SHROOM1, SIRT1, SIRT6, SLC12A2, SLC16A1, SLC19A1, SLC1A4, SLC25A12, SLC27A4, SLC37A4, SLC38A5, SLC39A14, SLC3A2, SLC7A1, SMARCD1, SMG1, SMS, SNX27, SOAT1, SORBS3, SORT1, SPAST, SPATS2, SPECC1, SPRYD4, SPTAN1, SPTB, SRA1, SSNA1, STAT3, STEAP3, STK11IP, STK32C, STRN4, SUCLG2, SUN1, SUPT7L, SYNGR2, SYVN1, TAF5, TANC1, TANGO6, TBC1D10A, TBC1D24, TBL2, TFB2M, TFCP2, TFDP1, TGFBR1, THADA, THEM6, THUMPD3, TIMM10, TIMM17A, TMBIM1, TMEM160, TMEM201, TMEM65, TMEM87B, TMEM97, TNFRSF10B, TNRC6A, TOMM20, TOR1AIP2, TOR1B, TRAPPC1, TRAPPC4, TRIP11, TRUB1, TSFM, TSLIG3C, TSPYL1, TTC17, TXN2, TXNDC15, TXNIP, UAP1L1, UBE2J1, UBE2T, UCK2, UCKL1, UFM1, UGP2, UHRF1, UQCC4, USP11, USP12, USP34, UTP14A, VARS1, VIPAS39, VKORC1L1, VMA21, VMP1, VPS35L, VPS45, VTI1A, VWA8, WAC, WASF1, WASF3, WASHC2A, WDR44, WDR62, WDR91, WRAP53, XPNPEP3, XYLB, YJU2, ZBTB1, ZBTB24, ZC3H11A, ZC3H3, ZFYVE27, ZMPSTE24, ZNF106, ZNF598, ZNHIT6, ZNRD2, ZWILCH

Column: Table4.xlsx-PT_TPdown-Geneid
Genes (541): AATF, ABCD1, ABCD3, ABT1, ACAD8, ACOT7, ACOT9, ACSL3, ACTA1, ACTB, ACTG1, ADIPOR1, ADK, AFF4, AFTPH, AKR7A2, ALDH16A1, ALDOA, ALG11, ALKBH1, ALKBH4, AMDHD2, ANAPC16, ANKH, ANKMY2, ANXA6, AP4S1, APOBEC3G, ARHGAP4, ARIH2, ARL8B, ARRB2, ASAP1, ASL, ATAD3B, ATG13, ATG9A, ATL2, ATP2B1, ATP6AP2, ATP6V0A1, ATPAF1, ATR, ATRN, ATRX, AVL9, BAZ1A, BAZ2A, BCAP31, BCL2L1, BCL7B, BCR, BCS1L, BIN2, BLVRA, BORCS5, BRAT1, BRD7, C12orf57, C17orf75, C1D, CACUL1, CALU, CAMK1D, CAMK2G, CAP1, CAPN15, CAPZA2, CARHSP1, CASP7, CAVIN1, CBX2, CBX4, CCDC51, CCDC59, CCDC9, CCNC, CCNL2, CCNT1, CCT5, CD59, CD63, CDC6, CDK13, CELF1, CEP41, CEP57, CEP63, CGREF1, CHMP1A, CHMP2A, CIRBP, CLCN6, CLCN7, CLIP2, CMIP, CNNM2, CNOT4, CNP, COG4, COMMD5, COMT, COX11, COX17, COX6C, COX7C, CPD, CPNE1, CREBBP, CRIPT, CSF1, CYB5B, CYP20A1, D2HGDH, DBNL, DCAF11, DCTN6, DDX10, DDX19A, DDX24, DDX56, DERL1, DGCR8, DHCR7, DHODH, DNAJC10, DNAJC6, DNLZ, DNTTIP1, DOCK7, DOK1, DPH1, DPY19L3, DTD1, DUS2, DUSP3, DYNC1LI1, E4F1, EARS2, EEF1D, EEF2, EEF2K, EEFSEC, EFR3A, ELP2, EML2, ERAL1, ERC1, ERLEC1, ERVK3-1, ESCO2, ESF1, ETHE1, ETNK1, FAM117A, FAR1, FASTKD1, FBXO22, FBXO45, FDPS, FHIT, FIGNL1, FLVCR1, FN3KRP, FRYL, G3BP2, GALNT1, GATA2, GBF1, GCC2, GCFC2, GFPT1, GFUS, GIGYF1, GK, GLS, GLTP, GMPPA, GNA13, GNB1L, GNE, GOT1, GPATCH11, GPATCH4, GPI, GRB10, GRIPAP1, GSTZ1, GTF3C1, GTPBP4, GTPBP6, GTSE1, GUK1, HAGH, HDGF, HDIP1, HEATR5B, HEATR6, HERC1, HIBCH, HJURP, HLA-A, HLA-B, HMGCR, HNRNPL, HS1BP3, HSD17B12, HSD17B7, HTATSF1, IARS2, IDE, IFITM2, IFT81, IGBP1, IKBIP, ILF2, INF2, INPP5B, INTS11, IRAK1, ITCH, JMJD6, JMY, JTB, KANSL3, KCMF1, KDM5B, KDM8, KIF23, KLC2, KLF16, KLHDC4, KLHL42, KNOP1, KNTC1, L2HGDH, L3HYPDH, LAMP2, LANCL2, LAPTM4B, LAPTM5, LARP4, LCLAT1, LDAH, LGALS3BP, LGALS8, LIPA, LRRC58, LSS, MADD, MALSU1, MAP4K4, MAP4K5, MAP7D3, MAPKAPK3, MAPRE3, MARK3, MARVELD1, MBP, MCL1, MCM10, MCRIP2, ME1, MEMO1, METAP2, METTL15, METTL21A, METTL2B, MFGE8, MFN1, MFSD1, MICAL3, MIDEAS, MKLN1, MKRN1, MLLT10, MLYCD, MMAB, MPHOSPH8, MPV17, MRM2, MRPL10, MRPL21, MRPL58, MRPS18C, MSRA, MSTO1, MTERF4, MTG2, MTHFD1, MTHFD2, MTHFS, MTSS2, MYG1, MYO19, NAA35, NAP1L1, NCBP2AS2, NCKAP1, NDE1, NDRG2, NDUFA10, NEMF, NFU1, NIF3L1, NIPA1, NIPSNAP2, NISCH, NKAP, NMT2, NOL4L, NOMO1, NOPCHAP1, NOTCH2, NPAT, NR2C2, NRDE2, NSMCE1, NSMCE4A, NSUN4, NT5C, NT5C3A, NT5DC2, NT5DC3, NTHL1, NUBPL, NUCB1, NUDCD3, NUP42, OGDH, OLA1, OSBPL2, OSBPL8, PAAF1, PAPOLG, PCBD2, PCBP2, PDCD2L, PEAK1, PEX11B, PEX13, PEX19, PFKFB3, PIGK, PIGT, PIGU, PIP4K2C, PKIG, PLA2G4A, PLD6, PLK1, PLOD2, PMS2, POGK, POLE2, POLE4, POLR1A, POLR1E, POLR2M, POLRMT, POP5, PPIA, PPM1H, PPP1R12A, PPP1R12C, PPP1R21, PRKCSH, PRKD2, PRMT2IP, PRMT6, PRNP, PTER, PTGFRN, PTPN12, PTPN2, PXMP2, PYCR3, QSOX2, RAB21, RACGAP1, RAD1, RAD54L2, RALA, RANBP10, RAP1A, RBM10, RBM19, RBM28, RBM38, RCC1L, RCE1, RDH11, RDH14, RECQL4, RECQL5, REEP6, RETREG3, RHBDD2, RLIM, RNF113A, RNF115, RNF170, RNF181, RNF213, RNF25, RNPEP, RPE, RRP36, RTN4, SAC3D1, SACK1A, SARAF, SCRIB, SDF4, SEC22A, SELENOS, SETD3, SF3B2, SFSWAP, SGTA, SH2B3, SHROOM1, SIRT1, SIRT6, SLC12A2, SLC16A1, SLC19A1, SLC1A4, SLC25A12, SLC27A4, SLC37A4, SLC38A5, SLC39A14, SLC3A2, SLC7A1, SMARCD1, SMG1, SMS, SNX27, SOAT1, SORBS3, SORT1, SPAST, SPATS2, SPECC1, SPRYD4, SPTAN1, SPTB, SRA1, SSNA1, STAT3, STEAP3, STK11IP, STK32C, STRN4, SUCLG2, SUN1, SUPT7L, SYNGR2, SYVN1, TAF5, TANC1, TANGO6, TBC1D10A, TBC1D24, TBL2, TFB2M, TFCP2, TFDP1, TGFBR1, THADA, THEM6, THUMPD3, TIMM10, TIMM17A, TMBIM1, TMEM160, TMEM201, TMEM65, TMEM87B, TMEM97, TNFRSF10B, TNRC6A, TOMM20, TOR1AIP2, TOR1B, TRAPPC1, TRAPPC4, TRIP11, TRUB1, TSFM, TSLIG3C, TSPYL1, TTC17, TXN2, TXNDC15, TXNIP, UAP1L1, UBE2J1, UBE2T, UCK2, UCKL1, UFM1, UGP2, UHRF1, UQCC4, USP11, USP12, USP34, UTP14A, VARS1, VIPAS39, VKORC1L1, VMA21, VMP1, VPS35L, VPS45, VTI1A, VWA8, WAC, WASF1, WASF3, WASHC2A, WDR44, WDR62, WDR91, WRAP53, XPNPEP3, XYLB, YJU2, ZBTB1, ZBTB24, ZC3H11A, ZC3H3, ZFYVE27, ZMPSTE24, ZNF106, ZNF598, ZNHIT6, ZNRD2, ZWILCH

Column: Table4.xlsx-PT_TPup-Genes; Table4.xlsx-PT_TPup-Geneid
Genes (358): ACSM3, ACYP2, AIP, AK3, AKR1A1, ANAPC15, ANAPC5, ANKS1A, ANP32B, AP3M2, AP5B1, APOC1, APPL1, ARFGEF1, ARFIP2, ARGLU1, ARHGAP11A, ARMC1, ASF1A, ASMTL, ATE1, ATF6, ATF7IP, ATP1B1, BCAT2, BRF1, BUD13, C19orf25, CAMSAP1, CAPN7, CARM1, CASP6, CCDC90B, CCNH, CCNL1, CCS, CD55, CDAN1, CDC16, CDC26, CDC37, CDCA2, CDIN1, CDKN2AIP, CENPV, CGAS, CHD1, CHEK1, CHEK2, CHMP7, CLYBL, CMTM3, CNOT6, COQ7, CRBN, CRYL1, CSNK1E, CSPP1, CTBP1, CTNNA2, CXorf38, CYFIP1, DCAF16, DCAF8, DDT, DDX11, DGLUCY, DHRS7B, DIS3, DIS3L, DNAJC19, DNAJC21, DNM1, DNPH1, DUSP22, DYRK1A, ECHDC1, EIF2AK4, EIF4A2, ELF1, ELMO2, ENPP3, ENTPD6, EOGT, ERBIN, ERLIN2, ERP44, ETV6, FAM241A, FAM32A, FANCI, FARS2, FBXO38, FCHO2, FECH, FHIP2A, FHL3, FOXP1, FOXRED1, FTH1, FUCA2, GALNS, GALT, GAPDH, GATC, GBA1, GBE1, GCAT, GET1, GGH, GLA, GLB1, GNB4, GNG5, GNPDA2, GPAT4, GPBP1L1, GSTM4, GYS1, HDHD2, HEXB, HEXIM1, HLA-A, HLA-B, HMGCL, HMGXB4, HMOX1, HSDL2, HSPA13, IDH2, IGF2R, INPP5D, INTS6, IPO11, IQSEC1, IRF3, ISOC1, ISOC2, ITGB1, ITPA, IVNS1ABP, JADE2, KAT8, KDM3B, KIDINS220, KIF13B, KRT8, KSR1, KYAT3, LACTB2, LCMT2, LPCAT3, LRCH3, LRPAP1, LSM1, LSM14B, LYRM4, MACO1, MAF1, MANBA, MAPK8, MAPK9, MARF1, MAT2B, MBD4, MCCC1, MDC1, MED11, MED21, MED29, MED8, MGAT1, MICU2, MMUT, MND1, MOCS2, MPC2, MPI, MPP1, MRE11, MRI1, MTF2, MTHFR, MTMR6, MTMR9, NADK2, NAGA, NAT14, NCOA7, NCSTN, NIPBL, NMNAT3, NOB1, NR2C2AP, NRBF2, NSUN6, NT5DC1, NUB1, NUDT12, OARD1, OCIAD2, OGA, OIP5, OSTF1, OXCT1, PAIP2, PARP14, PBK, PCMT1, PCYOX1L, PDCD2, PDIA5, PDK1, PHPT1, PIEZO1, PIK3CA, PIK3R1, PLA2G15, PLAUR, PLCB3, PLD3, PLEKHF1, PLS1, PML, PNISR, PNPO, POP1, PPP3CB, PPP3CC, PRCP, PRKAA1, PRKCQ, PRUNE1, PSEN1, PSIP1, PTDSS1, PTMA, PUM1, QPCTL, RAB22A, RAB23, RAB4A, RABGAP1L, RAD51, RAD51AP1, RAPGEF1, RASSF5, RBIS, RC3H1, RCC1, RELT, RFESD, RFX5, RGPD4, RIDA, RINL, RIOK1, RIOK2, RIOX2, RMND1, RNASEH2B, RNASEH2C, RNF138, RPA2, RPS6KA3, RPS6KB2, RRM2B, SACK1D, SACS, SAMD9, SAV1, SEC23B, SEC24A, SEC61B, SEC63, SECISBP2, SERINC1, SERPINB1, SETD7, SFXN3, SGMS1, SH3BP1, SH3GLB1, SKA1, SKIC2, SLBP, SLC25A24, SLC25A46, SLC29A2, SLC30A6, SLC35A4, SLC38A9, SLC48A1, SLC75A1, SMARCA2, SMG6, SMG9, SMURF1, SNX2, SNX5, SPART, SPTBN2, SPTLC1, SRPK2, SRR, STARD3NL, STAT5B, STBD1, STK17B, STMN2, STX10, SUMO2, SVIP, SYNRG, TAF6L, TAOK3, TAPBP, TAPBPL, TBC1D4, TBL1X, TDRKH, TFB1M, THEM4, TJP2, TMEM109, TMEM126B, TMEM205, TMEM223, TMEM33, TMEM68, TMT1A, TOP2A, TOR3A, TRAFD1, TRAM1, TRAPPC13, TRAPPC8, TRIM38, TRIP10, TRIP13, TRMT1, TTC13, TTC9C, TTK, UBAP2L, UBR1, UFC1, VPS26B, WBP2, WDR37, WRNIP1, XPC, YWHAZ, ZDHHC20, ZFAND6, ZFPL1, ZNF280C, ZRANB2

Column: Table4.xlsx-Discordant_RNAup_TPdown-Genes; Table4.xlsx-Discordant_RNAup_TPdown-Geneid
Genes (25): AK1, ANKRD39, ARHGAP27, CRB2, DDX47, DNM3, GSPT2, HK1, HLA-C, IDO1, KIF13A, LDHAL6B, LENG8, MGAT3, NECAP1, NEDD9, NT5E, RBM47, SMYD3, SPNS1, SYTL1, TRIM22, TUBAL3, UBE2F, UMAD1

Column: Table1.xlsx-Sheet1-Unnamed_1
Genes (5): ACTB, FSCN1, NTRK3, PRKD1, UCHL1
